Gene lists read by software from the paper's tables and supplementary files (Rummagene). Names were converted to human gene symbols, whatever the organism studied; row order is not kept.

Genes (6): C2, C3, C4A, C5, C6, C7
Column: v1.xml-Table_B_1-Nr

Paper: PMC8291167
